Paper: PMC12867883
Gene lists read by software from the paper's tables and supplementary files (Rummagene). Names were converted to human gene symbols, whatever the organism studied; row order is not kept.

Column: Table1.docx-2-Gene
Genes (6): BBOX1, MN1, KLHL33, TRDN, GAPDH, OR51A4

Column: Table1.docx-3-Gene
Genes (14): BBOX1, KCNH1, KLHL33, ZC3HAV1, ATP4B, HAO1, HTR3D, TRDN, CCDC59, OR51A4, MN1, CD1D, DHDH, ENTPD2
